Gene lists read by software from the paper's tables and supplementary files (Rummagene). Names were converted to human gene symbols, whatever the organism studied; row order is not kept.

Genes (1835): THAP7, LAMP1, LSM5, ECE1, CNOT6L, MRPL38, PRDM2, ZDHHC6, TAF1, PLD3, EEA1, ATF6, HOOK2, CHD4, CEP120, APEX1, USP10, VDAC3, NUP54, SUB1, TNKS, USP9X, ARCN1, PPP4R3B, ARL6IP1, ILF3, CASP8, CNOT8, ATP2B1, CHD2, MX1, RAPGEF6, OTUB1, PSMD7, ARID2, KIFAP3, SLC39A10, HNRNPH3, EIF4A2, ELF1, PLP2, PSMC6, EIF4H, CUTC, UBA3, PTPN4, ORMDL3, CACYBP, MMGT1, METTL17, CTR9, GOLT1B, ZC3H15, DNAJC15, P2RY8, RCN2, C1QBP, NDUFB6, HADHA, TMBIM1, H1-2, ADI1, ICOS, USPL1, RAB29, HIVEP2, GID8, IER2, EDA, KPNA4, AAR2, RASGRP1, CSGALNACT1, RPAIN, TOX4, AKT3, CDR2, SKIL, CD59, PHB1, THOC3, PSMA1, POLR1F, SIPA1, SNN, ABCB7, TXK, BRWD1, EVL, IPO7, NFATC2IP, MDH2, ZNF44, SET, JTB, PSMD1, GPBP1, APPL1, SLC16A7, SEC62, OFD1, ARL14EP, PSMA7, MBNL1, JUN, NTMT1, PRPF8, COX7B, CCT3, SELPLG, HBS1L, CANX, SNRNP200, DDB1, PSAP, RB1CC1, ITGB1, TXNL1, SEMA4D, CRBN, EXOC8, CCND2, ANAPC15, ULK3, SLC39A8, HAUS3, TNFAIP8, SPATA13, MRPL2, PUM1, SPN, GTF2A2, SERPINB1, RNF113A, NDUFC1, ANKRD55, SMC1A, FAM133B, PHF20L1, PARP6, UBE2L3, NRDC, TMEM123, MRPS16, CSTB, PHF11, DRG1, IKZF3, SRPK2, PNPLA8, PRMT1, ENOPH1, KLHL24, JAK1, SPCS3, SNRPA1, FOS, SSB, WDR43, ZRSR2, KRI1, HSPH1, ARB2A, SMG1, APBA2, RHOB, TAB2, ADSS2, TMED9, ZNF507, MED30, ISG15, HAPLN3, RBBP6, PRNP, ZNF91, FDFT1, IL10RA, SCAND1, AUP1, SYNRG, SYTL3, EMG1, RNF213, TRA2A, PAFAH1B1, MTERF4, FAM32A, ZMAT1, SPG21, TUFM, GNL1, BIRC6, CNOT4, RPL9, DNAJA1, GIMAP5, HLA-F, PRKX, CNOT2, RAB8B, NBPF26, DPYD, GSTM1, EZR, HP1BP3, PDE4D, KDELR1, SRSF1, NDUFB2, RNF44, TXNL4A, ZDHHC20, RBCK1, RPA2, CLK4, ADAM10, LRPPRC, EXOSC8, PXN, DAZAP1, ATP6V1E1, EIF4G2, ARL6IP5, DDX18, MGST3, SLC40A1, ZFAND3, CDKN2AIP, CD47, AURKAIP1, SNRNP35, TLN1, NAA16, PRPF6, AP3M2, TMOD3, CYFIP2, TIMM9, TRMT10C, SLC25A32, MIER1, UGP2, CAMTA1, HDAC7, RBMS1, AKAP17A, LMBR1, CRTAP, UBE2I, XRN2, DIP2B, PGAM1, CD2, PKN2, H4C3, NAAA, TNRC6B, PRRC2C, DAD1, TSPYL2, LRRC58, TIMP1, UBXN4, LCOR, MRPS2, CYLD, NFATC3, CLIC1, TP53BP2, PRPF40A, SMARCA5, HSPA8, SMG6, CALM2, ZNF22, TRIM44, GOLGA7, LAT, VSIG1, MRPL18, PWP1, MZT2A, WASF2, ISCA2, ATP8A1, SBNO1, KAT6B, POLR2L, METTL9, RAB7A, NELL2, EPB41, TUBB4B, GTPBP4, SS18L2, JAK3, DDX46, SMARCA2, KHDRBS1, RAP1A, NOSIP, PTP4A2, YTHDC2, PCMTD1, NCK1, AFF1, SEC22B, DDX21, TRIAP1, URM1, PCGF5, GNAS, ANP32E, C6orf62, CLTC, YIPF3, NUCB1, RHNO1, NUP98, CNOT7, YWHAE, CDK11B, REEP5, BTBD9, PUF60, ZNF10, LSM6, SEC61B, ACTN1, EIF2S1, ABCF1, TUBA4A, XBP1, SNRPB2, DDHD1, N4BP2, LMAN1, TMEM63A, COMMD9, POLR2K, TAMALIN, TCP11L2, BLOC1S6, COMMD7, LSM4, MRFAP1L1, AMD1, ATF7IP, COMMD2, SLC25A3, UBR5, ZNF217, AKAP9, MAP2K4, ERAP2, SRSF2, VAPB, HNRNPUL1, SUMO1, FXR1, YDJC, FMNL1, CHCHD7, LIX1L, FAM177A1, BNIP3L, RNF125, IMP3, RNF145, ZNF800, SPSB3, GTF3C5, GLIPR1, SDHB, HSD17B11, COPA, CD69, DHX40, LARP1, BECN1, RNMT, GADD45B, EMB, TLK1, TAF1D, RERE, LBH, PET117, RNF126, ACTR3, MRPL23, MT-ND1, CSNK2A1, PRKCSH, GSPT1, RASGRP2, RPL39, MGA, HDAC1, MRPL43, CAPN2, STIM2, C6orf120, CHD3, XRN1, SIGIRR, OGT, IDS, H1-3, IL16, MRPS26, ANKRD26, SIKE1, NDUFA5, CRTC2, PPP1R15B, ZNF267, HMGN3, AHNAK, TPRKB, STAT6, RCSD1, RHOG, DKC1, TAPBP, GGNBP2, GPI, PTBP3, LENG1, SHISA5, NOP10, SDHD, JMJD1C, EIF4B, MRPL33, ANXA1, HERPUD1, ETFB, KRT10, DYNLT3, TVP23B, MANF, ITGA6, LEMD3, SRPRA, SLC38A1, ZNF331, RELA, THYN1, PPDPF, GSK3B, SYNE2, PTPRE, RBM6, MEF2A, NAPA, ARL6IP4, MYO1G, CLK3, ZNF506, SEC31A, QRICH1, ZNF394, NOP14, APLP2, SMARCB1, SPG7, LSM8, MTR, AREG, PLEKHB2, STIM1, TIPARP, EVI2A, MNAT1, LAPTM4A, CCDC7, BCL10, LBR, SLC12A6, XPO1, UBR4, PER1, GET4, CPNE1, RIF1, MTFP1, MAX, CCDC88C, CNST, PDE12, TMF1, MTPN, TMC8, BSG, TDP2, KLHDC2, XAF1, LYRM2, HLA-A, POMP, ERCC6L2, DERL2, PRKDC, RBM19, C15orf61, PRPS1, STK10, ANKRD36C, SARAF, MAT2A, PDE4B, GPRIN3, UXS1, CRLF3, ITM2A, PPP1CA, BCLAF1, SPTY2D1, DRAM2, INTS10, TMPO, LINS1, GMFG, NFE2L2, BRIX1, TTC14, KIAA1143, CHMP1B, FOXN2, ARRB2, STAT4, ABRACL, CRIP1, SUPT3H, ROMO1, MRPL49, CALM3, TULP4, NKTR, NSMCE1, ERGIC2, SH3KBP1, CRIP2, MALT1, PCBP1, SESN1, SCAMP2, ARFGEF1, RPL22, TMC6, EMC10, PLEKHA3, USP14, YPEL5, SNX19, COX17, ANKRD36B, COX6B1, RRAGA, CNBP, YLPM1, PLIN2, NUP210, ZNF655, BBC3, SREK1, FUBP1, MRPL55, CDKN2D, POP4, AKNA, LARP7, GABPB1, ZBED11, MAPK1IP1L, CWF19L2, HNRNPAB, METTL5, UQCRB, FASTK, POLR2G, UBC, GTF2I, LAMTOR3, DHX36, MRPS35, ATP9B, SNX2, DUSP2, MEAF6, OSBPL9, NUCB2, POLR2C, NOLC1, BTAF1, S100A6, CCT6A, AIMP1, PDS5A, PIGC, WDR48, FKBP3, ANXA5, CREBZF, ARIH1, CMTM7, COPE, SF3B6, VCP, DHRS7, TPM3, AP3B1, MRPL47, RBM33, CD53, HNRNPA3, RTF1, BTN3A2, ENTPD4, ZNF292, BCAP31, PSMC1, API5, TTC32, MLF2, PHACTR4, ID2, M6PR, KLF2, ATR, RBM26, PBX4, FGFR1OP2, ASF1A, OPTN, IDI1, LIMD2, DARS1, SNX17, LRBA, MAF1, USP22, ERAP1, FNDC3A, SLC30A9, SRP9, NIPBL, SSR1, BAZ2A, RPS27L, TECPR1, PLEKHB1, ATP1A1, UBE2K, BLTP1, LUC7L3, JOSD1, SYNE1, ELOVL5, PCIF1, CAMK2D, WDR74, ITK, PSMG2, PPCS, SUPT16H, SNRPG, TMEM263, KLHL9, CD44, SNF8, MOAP1, C11orf58, SPAG9, TNPO3, EMC7, RNF111, TTN, ATAD2B, IL6R, INO80, SNU13, NOC2L, REV1, SNW1, CDC42SE1, SNRPD1, ZNF708, TMIGD2, REST, NDUFS6, BAZ1B, IPO5, TOB1, DPP4, NDUFB4, JUND, OXNAD1, GRAP2, TNFRSF1B, RAB1B, MT1X, APBB1, MRPL9, GBP5, USP34, PIM3, DHX15, EPRS1, MAPK8, TDG, PIM1, CMPK1, NUMA1, CHST11, REXO2, MACF1, SYNGR2, BCL7B, SSU72, TSPAN14, ZNF644, C18orf32, SLA, KRAS, TIMM23, EIF3M, ANKRD12, CCT5, NSL1, IQSEC1, MYCBP2, SMIM7, FCGRT, MIA3, CCDC85B, RPF1, TRAPPC1, RPA1, TXNIP, MARK3, CCDC57, VPS29, POM121C, BDP1, RBM42, RNF166, CYSLTR1, FNBP1, SDF2L1, ILKAP, SRP14, MEI1, SMARCC2, SEC11C, RGCC, ARL4C, RAB3GAP1, RALGAPA1, CCDC174, UBE2B, IRF2BP2, NHP2, SFPQ, IMPDH2, NFKB2, CDK11A, CHMP3, MDM4, TCEA1, LMF2, ETS1, SNRNP27, MOB1A, THOC7, DDX39A, ZFAND2A, ATOSA, TXN2, GADD45GIP1, AVL9, TRAF3IP3, TRPM7, BPTF, SMCHD1, JUNB, RNF7, CDC50A, LPIN2, ELK3, ZNF33A, ATRX, RDH14, PLEC, DHRS3, PKN1, MT-CO2, SCAMP3, EIF1B, NDUFV2, SENP6, CDK17, TNPO1, MRPS6, VAMP5, SETD2, TMEM222, PHF1, VPS28, PBRM1, BOD1L1, CAPZB, RANGRF, TNFRSF10A, C1D, HOOK3, DYNLT1, LSR, CDV3, ANAPC11, SLFN5, CCNT2, TRIM56, TNIP1, RIC1, SBNO2, DAZAP2, ASXL2, PURA, RBBP7, DNAJB6, RCC1, ZRANB2, GOLPH3, AGTPBP1, RAP2B, CA5B, ZNF428, GNA13, ZFAND1, NFKB1, DNM2, SERINC5, SEC11A, TNKS2, UBE3A, PARP4, RIN3, USF3, COG3, YJU2B, TGFB1, ITM2B, TRA2B, RGS10, SLIRP, USP11, HLA-B, SNRPD3, PIGH, EP400, TARS3, TMSB4X, STK4, LRP10, ARHGEF7, MT-ND2, SNX1, TMEM134, EP300, SDF4, DPEP2, DCTN6, TMEM248, RPL37, PHC3, SMNDC1, TACO1, SELL, SNRPC, C18orf21, NPAT, SF3B5, BCCIP, UPF2, NCOA5, MYBBP1A, MFSD11, UBA2, BRD9, TRAF1, ANKLE2, STT3B, APP, DNAJC8, RAD23A, PABPN1, GLUD1, U2AF1, EML4, HEBP2, SERTAD1, SNX9, TM2D1, SATB1, ZNF766, HNRNPU, IAH1, RSRC2, GLG1, KIDINS220, ELP2, ZNF451, SF3A2, RECQL, RANBP6, NDUFAF3, TAF9, ZZEF1, PRKAA1, CCNK, YWHAG, CCDC93, PIK3C3, RNF139, N4BP2L1, GATAD2B, ARHGDIB, CENPK, EID1, KMT2A, GPR132, OSBPL8, CALR, SEC16A, RASSF5, TMEM141, BCL11B, IQGAP1, PCM1, OSER1, PAFAH1B2, ITCH, MRPL4, LPP, TGIF2, NUFIP2, ALOX5AP, NOL7, WHAMM, RPL22L1, SYNCRIP, SCAF8, VAMP2, SPEN, OXLD1, SYF2, TRAPPC6A, RWDD3, SEL1L, ATP6V1G1, EIF3L, PTPN11, ADD1, WIPF1, SNRNP70, ORMDL1, ICE2, RLIM, NHERF1, YTHDF3, MED1, MRPS34, RALGAPB, DYNLL2, DENND6A, CCDC186, PPT1, MAP3K1, FRG1, GMIP, RPL36A, MMADHC, CTBS, CHD7, ATF7IP2, ESF1, DNAJB1, MRPL16, C6orf89, GRAMD1A, TCTA, G3BP1, COX19, SLC30A7, BTF3L4, TACC1, COX5A, IL17RA, PRP4K, PHF3, GLRX, NBPF14, ITGAL, VPS39, CD55, SQSTM1, ANK3, MRPL13, SH3BP5, SF3B1, RAB22A, ACP1, GYPC, AKAP13, FAM120AOS, AGO2, GRB2, DCTN2, ZFAND6, DIAPH1, KDM5A, SETX, HINT1, CLINT1, ZNHIT6, FNBP4, ITSN2, TBC1D10A, PCBP2, AK3, CHD8, FNIP1, HELZ, ACTR2, MYL6, CPNE3, CEP350, TNIP2, RBM25, EHMT1, OCIAD2, SYTL1, PFDN4, WAPL, SH2D2A, VDAC2, GIMAP4, VPS13C, N4BP2L2, FAM117B, TNRC6C, CD96, FAM120B, BLOC1S4, HNRNPK, CWC15, RNGTT, CAPN7, SH3YL1, GPSM3, KRIT1, KDM5C, PEX39, PMPCB, DEF6, DNAJC3, TCIRG1, SLC44A2, PPP1R11, PDIA6, CCR7, S1PR1, ZNF75A, TCERG1, RNPS1, TRAK2, COX7C, TALDO1, DOCK8, PITPNB, NDFIP1, CD74, RPN1, LCK, TGFBR2, UBQLN1, TRMT61B, ZFX, SLU7, TPI1, USP47, CAST, POM121, PTMA, SNRPB, RBM8A, CD247, KLF6, LMAN2, EMP3, RAP1B, RAB5B, MZT1, NDUFB10, SAP18, CDK13, C1orf162, MDN1, KTN1, KAT6A, MT-CO3, RBM43, ZNHIT3, HNRNPL, H1-4, HEATR1, ZNF460, SPTAN1, FOXN3, PLEKHJ1, ANKRD17, CYB5R3, UPF3A, PNPLA2, PSMA6, PASK, PSMB8, ZC3HAV1, ARID5A, SHPRH, RSL24D1, MAP4K2, R3HDM4, MPPE1, AZI2, MRPS22, POGK, NIN, UTRN, MTMR14, CHIC2, CD82, GRSF1, MGAT4A, SUSD3, TSHZ2, P4HB, PPP3CC, ATXN7L3B, SDCBP, RPS6KA5, PFDN2, FRYL, NDUFB8, INPP4B, CD5, MYH9, CEBPB, ARRDC2, CASC3, RPS24, TECR, H1-10, ZBTB11, CCDC28A, CAPZA2, PTGES3, NCKAP1L, CCDC59, ADTRP, TBP, DUSP1, IFRD1, MON2, RNF181, PPP1R12A, CCDC141, ZNF841, NAP1L1, WIPI2, CYRIB, TMEM138, ING3, NCBP1, SPG11, LRRFIP1, MZT2B, CHD1, POLR2J3, ZNG1B, MAGED2, TRABD, FAM107B, IL21R, CDC14A, S100A11, RPS19BP1, CAMK4, ACIN1, TMEM87A, NDUFB3, MT-ND6, TNFSF8, PNRC1, LCP2, RPN2, ERH, SMC5, ANXA2R, EDEM3, HDAC3, ACTR6, CLASP2, STX16, UBL3, SAFB2, CCS, PPP1CB, CTC1, CENPC, ZNF609, PYM1, GNG5, BMS1, PRKD2, EXOG, VPS13B, JAGN1, MAP4K5, RHOT2, MRPS12, TBC1D10C, TMX4, SUMO2, ZFC3H1, CEP85L, MAPKAP1, TFG, MFF, DYNLL1, RAB11B, PSMC2, RNF19A, KLF9, ANP32A, CDK12, ACTG1, PRRC2A, PEBP1, ARHGEF1, ATP6AP2, SMARCC1, RWDD1, EFCAB14, SLC38A2, POLR2M, LAMTOR5, ANXA6, DDIT4, DDX6, SUPT4H1, SPINT2, RBM38, FYRD1, PET100, ATG5, TIPRL, PSMB2, PCNP, IKZF1, TTC19, HSPE1, MALSU1, LDHA, RLF, ASH1L, PSMD6, TUBA1A, DBF4, RC3H1, AFG3L2, RABGGTB, DDX17, NFATC1, CBLL1, RAC1, ADGRE5, TRIP12, GOLGA4, NOG, CHURC1, PTBP1, NUB1, TMEM203, URI1, GLTP, FLT3LG, DDX3X, HIVEP1, ARID1A, EIF3J, AIP, ARHGAP9, TMEM204, CTDSP1, SLC35E2B, SIVA1, HSP90AB1, UBE2D3, CREM, YWHAQ, ABCE1, PNPT1, LDHB, ASNSD1, ARPC5, BIRC3, MSN, AASDHPPT, NDUFAB1, KDM6B, DOCK2, UBE2N, PSMD8, PHIP, CHLSN, SRSF8, LARS1, PPM1K, CTSD, ERC1, C1GALT1, TRMT1, PFDN1, ANAPC13, GRINA, VMP1, ZAP70, RNF138, EAPP, MRPS23, FAAH2, HUWE1, FCMR, TRPC4AP, CSK, SNRPE, FBRS, COX20, UBAP1, RSRP1, SORL1, IFITM1, VCPIP1, HNRNPDL, LEF1, PCF11, NBPF19, LSM7, ANKHD1, GANAB, RNASEH1, PSMA5, KLF13, SREK1IP1, H2AZ1, IL4R, XRCC5, CWC25, PTPN1, FGD3, HPCAL1, SGF29, ZNF880, AFF4, CTDSPL2, SAT2, ARAP2, PSIP1, PTPRA, GTF2IRD2B, SRRM2, DGKD, TIMM17A, TMEM243, UHMK1, TM9SF2, HSPA5, APTX, RELL1, DPH1, NFKBIA, KCNA3, PTP4A1, DPF2, MRPL41, CAPRIN1, TOMM5, CNIH4, BACH1, CYTH4, PPP1R7, PPP1R10, CSNK1G3, FLNA, RABGAP1L, NUCLEOLIN, CFAP97, PTGER4, MRPL22, ABTB1, IQGAP2, ASB8, GOLGA8B, PPIG, C5orf24, EVI2B, TPR, GOLGB1, FYTTD1, RAP2C, MTRFR, SPTBN1, DICER1, EXOSC10, POLR1H, FUS, TACC3, FNTA, GIMAP7, CXCR4, ENO1, MIDEAS, PPP1R15A, DDX56, NDUFA2, H2AC20, PLCL1, ZBTB10, KMT2C, MRPL50, SPNS1, TRAPPC2L, XPC, MAD1L1, MIF, RPRD2, ZNF511, GIMAP6, MPHOSPH8, AK5, BET1L, HNRNPF, SARNP, GLS, WNK1, EZH1, LIME1, LUC7L2, RNF114, RBM48, TAGAP, SOAT1, MOB4, DGKA, H2AC6, USP3, IARS2, PPP1R16B, SEPHS2, RPAP2, LEPROTL1, PAIP2, CEP95, VMA21, SERINC3, REV3L, BCAS2, ISCA1, RAB6A, ASCC3, CYBA, CBX5, CFLAR, RBX1, VPS25, GNB2, CITED2, LONP2, TAOK1, YES1, NME2, XPO4, COTL1, ARRDC3, TSSC4, PSMB3, EMC6, B4GALT1, FBXO21, MAGOH, NUP153, TCP1, ICAM3, DUS3L, AATF, NDUFS3, MDH1, NBPF15, ADH5, TTC3, UGCG, SVBP, OPA1, THOC2, GTF2B, TSR2, DNAJC19, RAC2, DCP1A, DRAP1, GTF3A, CMTM3, RANBP2, WWP1, ZNF106, NSD1, CS, BRD10, CMC2, INTS12, CCNDBP1, LLPH, REL, RORA, ARF1, RNF4, GOLM2, BFAR, PIH1D1, TSPYL1, SMC3, AP2B1, NSMCE3, NGDN, CD46, MAP3K4, UQCRFS1, DEGS1, TLE4, ARID5B, SRSF11, GIMAP2, HMGN2, RHOH, DNM1L, NBEAL1, FKBP2, MAP4K4, ATF4, POLR2A, GAPDH, PCMT1, TRMT112, CBLB, MRPS24, IDH3B, MT-ND4L, AGPAT5, HNRNPH2, ANP32B, ITPKB, UBB, TWF1, INO80E, ARHGAP30, MRPL10, ZFAND2B, SERPINB9, MAN2B1, LIMS1, PSMA3, GIGYF2, SCML4, WDR36, ANKRD11, NUP214, CTSB, PPP6C, MRPL44, SAT1, MRPL34, COPS5, MAGT1, MED6, APOL6, WSB1, STX10, PLEKHA1, EIF4G1, CLIP1, UVRAG, MTHFD2, RP9, STMN1, POU2F2, SCAF11, DUSP12, ZC3H11A, GPX4, CBX3, PITHD1, COX7A2, PRDX1, EXOSC9, SRSF3, ARHGAP5, SRSF5, CTCF, CTSW, PCMTD2, ROCK1, U2AF1L4, HSF1, PGK1, THEMIS, PRKAR2A, HSPD1, STMN3, S1PR4, PITPNC1, CTDSP2, BEX4, USP48, MITD1, ABT1, ESD, DYNC1H1, MAP4, KDM2A, DDIT3, LENG8, CCNL1, NBAS, NCOA3, CD7, TSC22D3, MAN2A1, RSF1, PARP1, SNRPF, TMSB10, DDA1, IL2RG, UCP2, PJA2, VPS13D, LYSMD2, BBX, LNPEP, ICE1, NDUFA12, TM9SF3, SIN3A, FXYD5, C19orf25, VASP, TMED5, DGUOK, IPCEF1, DDOST, USP4, MRPS30, PUM3, TAGLN2, NR1H2, MAN1A2, CIRSR, DOCK10, SF3B4, MRFAP1, ZNF414, HSP90AA1, ZHX2, CDC73, TUBA1B, GTF3C1, MT-ND4, VIM, NLRP1, AGO3, TMEM183A, MRPL57, SESN3, FOXO1, CDK6, MT2A, RNF168, SUCO, TCF7, TERF2IP, BRMS1, SSRP1, VPS36, IL27RA, PUM2, LSM3, EEF1E1, ZNF770, S100A4, MRPS7, RNF149, PRKAR1A, CUL2, NDUFAF4, TIAM1, ANKRD36, POLR2E, PARP8, ZNF302, STAG2, EIF5B, CHTOP, LTA4H, TBC1D15, RGS1, CGRRF1, ZBTB4, NDUFA9, FDX1, PIK3IP1, PDS5B, PHF5A, SDR39U1, INO80D, DBNL, ARL5A, CCM2, UBA1, SMAP2, BEX2, FHIT, PRDX6, PAK2, KDM6A, ZNF706, ITPR2, H2AX, SCNM1, LDLRAP1, ZFR, CNN2, SYS1, EBPL, CDS2, CTSS, EIF1AX, IFI16, FAM13B, SUN2, RB1, COX5B, NME4, VPS13A, SEC61G, HNRNPA0, TRAPPC4, HDLBP, NDUFB11, DNAJA2, SFMBT1, EIF3A, SLAIN2, PFKFB3, DUSP11, ARPC2, SLC25A38, UTP23, CASP8AP2, TGOLN2, COX16, ARPC1A, CDIPT, PDCD6, SCAF4, SMDT1, SLFN12L, ARPC1B, SASH3, VPS35, TMA7, CREBBP, SPPL2A, PRR4, ANAPC5, PIK3R1, CSRNP1, TNFAIP3, NDUFB9, TRAPPC5, ESYT1, PSMC3, METTL23, HCST, UQCR10, SHOC2, PTPRC, PA2G4, G3BP2, NLRC5, RNF11, ATM, SLC25A37, SSBP2, SS18, LCP1, SBDS, DENND4A, NUDT16L1, OAZ1, UBAC2, SSR3, EEIG1, RASA2, KIF2A, MFNG, H2AC11, ZNF32, NBPF12, BCL2, SOCS3, GNPAT
Column: 41514_2024_185_MOESM4_ESM.xlsx-CD4_Tn-name

Genes (902): ARL6IP4, SF3B5, BIN1, MRPS22, SF1, LIMD2, KIF21A, RNF115, LENG8, XBP1, APBB1IP, SLU7, TNIP1, CBLB, SUB1, COX16, OXNAD1, EVL, TKT, GPX4, TOMM20, ID2, PPP1CA, SYTL1, MT-ND3, RAB8B, H2AC20, UBE2L3, DENND3, SSR4, NCOR1, GRPEL1, ZNHIT3, POLR2C, R3HDM4, SASH3, NDUFS6, BLOC1S4, G3BP1, HMGB2, SLC44A2, CHCHD10, NDUFB10, UBL3, GRAMD1A, PITHD1, PARP8, RPS11, PSMA1, YBX3, UBC, EIF3M, LBR, NR4A2, SRRM1, CEBPB, DDIT3, DNAJB1, ZNF331, STAT4, SNRNP200, UBE2D3, COPE, RABGGTB, SLC25A3, HSD17B11, NUP98, KRAS, OAZ1, ARHGAP30, NFKB2, MGAT1, IKZF3, CCND2, IL27RA, SLC3A2, SCAND1, SUMO3, RCAN3, CLIC3, PAIP2, GTF3A, CIRSR, IL16, RASA3, THAP7, SRP9, IFNG, FLNA, RHOG, DDX46, PPP3CA, PABPC1, RSF1, POLR2L, SS18L2, GCHFR, MRPL33, POLR2A, PAPOLA, CGRRF1, BZW1, RPL38, MARCKSL1, PASK, RASA2, SNRK, FDFT1, FLT3LG, UPP1, DNAJA2, RPL39, TRPC4AP, ATP6V1G1, DDX6, SERPINB9, ABT1, ICOS, DDOST, CIB1, HLA-A, CD53, DIAPH1, SUN2, TUBA1B, IQGAP1, RPL36AL, SYNE2, MYO1G, PDZD8, VCP, USP36, CDC42EP3, ZZEF1, RNASET2, COQ10B, CCSER2, RPS27, ZNF706, HLA-DRB5, BEX4, TRIAP1, ARRDC2, SARAF, SRSF7, BRMS1, CCDC59, MTRFR, RBM23, MCOLN2, SF3B6, SKAP1, AUTS2, U2AF1, SCML4, MTERF4, CXCR4, SAT2, CWC15, PHB2, MT-ND6, SMAP2, WDR74, PRELID3B, RPL22L1, RAP1A, GOLGA4, COX7A2, RAP2B, RSRP1, RSBN1L, MRPL50, ATP6V0E1, ANXA5, SYNE1, HLA-C, RPL36, S100A11, GSPT1, RSL24D1, MZT2B, ADGRE5, CTCF, ATF7IP2, SH3BGRL, RELA, ACAP1, PTPRE, ZEB2, MAT2A, MSN, PDE4D, FAM177A1, PNN, ATRX, SERINC3, AP3B1, RBM25, SLC16A3, C15orf61, CCL4L2, SLC38A1, SYF2, SNRNP27, SNRPA, RNF166, WSB1, MAGOH, EOMES, PTBP3, LMNA, H1-2, UBE2N, BSG, DYNC1H1, NDUFB4, ZFP36L2, SIRAL2, ARF1, CYB5R3, FYN, EIF4H, GZMM, ACTR3, NKTR, SDHD, ZBTB7A, ACTR2, IL10RA, CDC73, TMX4, COX6B1, SH3BGRL3, BRD2, BTBD9, CCDC88C, NDUFS5, EIF4G1, TCIRG1, GSTK1, EPB41, GADD45B, CD74, RAB29, EMP3, ODC1, GZMB, PPP2R5A, SRSF11, DBF4, SNRPG, RPL5, PPP1R12A, LENG1, HLA-F, CDK17, H2AX, PRPF6, NFKBIA, PIK3IP1, RPL9, RNF213, REEP5, PPIG, HLA-DPA1, HLA-B, BRIX1, MIER1, BTF3, CMC1, APMAP, LAMP1, TAPBP, CD52, DDX3X, AKAP17A, NR1H2, PAFAH1B1, BFAR, ASNSD1, PTPN22, CAST, NGDN, BDP1, CDC42SE2, CCT6A, BAG1, SRSF2, TES, SRPRA, FNBP1, ARL4C, COX17, LEF1, CHD4, MT-CO3, TUBA1A, COPA, XRCC5, ADAM8, SPSB3, SYTL3, HSPA5, PIH1D1, H2AC13, SF3B1, S100A4, RHOB, SPPL2A, RANBP2, S100A6, HSPB1, AOAH, MTFP1, TCF25, NUFIP2, TMC8, LCP1, TRAPPC1, HDAC1, NDRG1, GNLY, AIP, DNAJB9, VPS13C, SMG1, MT-ND4, RASGRP2, NSA2, PNISR, HLA-DRB1, CMPK1, HNRNPUL1, CTSC, DNAJB6, CD8A, ARHGDIB, NXT1, PMPCB, KLF6, RPL32, WAPL, CD8B, SPTBN1, RIF1, EIF3E, SUPV3L1, POLR1F, COX5B, KLF10, SDF2L1, DDX24, TOB1, PSME2, P2RY10, MED10, EAPP, UFC1, MRPL47, TSPYL2, WIPF1, HLA-DPB1, RPS13, MRPL55, GTF2B, TMC6, RPL22, RPL23A, CD63, PSMG2, KAT6A, LTB, RPS27L, WNK1, TNF, CEP350, ANKLE2, IRF2BP2, ZC3H15, NDUFA12, PDE4B, BCL7B, NFKBIZ, TLE4, AKAP9, RPS24, METAP2, MLF2, BTG1, LYAR, HNRNPA0, SF3A2, ARPC2, DAZAP2, ACTN4, ORMDL1, ADRB2, RPL34, DNM2, PCBP1, POLR1D, TSTD1, PLP2, VIM, ERH, ATP8A1, PRMT2, CLDND1, TAGLN2, SRGN, ANKRD11, CANX, ZHX2, FYRD1, ANP32B, EFCAB14, PSMD6, HSF1, SEC61B, CAPRIN1, UBE2V1, TERF2IP, PIM3, PLEKHA3, PET100, NUB1, SPTAN1, APLP2, HSPH1, HEXIM1, MT-ND4L, UHMK1, RBPJ, CD7, MAP1LC3B, EML4, RPL36A, SOD1, EFHD2, HLA-DQA1, BEST1, CYTH1, ITGB1, SQSTM1, UBE2D2, USP14, SNF8, APEX1, S1PR5, SAMSN1, SELL, FUS, CTR9, CNOT1, HNRNPU, TECR, MT2A, DYNLL1, PAK2, SNRPD2, TMEM243, PRRC2C, SBDS, RPL35A, GOLGB1, PTGES3, NDUFA5, SUPT16H, UBE2I, HSPA1B, RASGRP1, EIF3A, BEX2, EIF4G2, PARP1, HSH2D, SDCBP, SH3TC1, YTHDC1, SPOCK2, USP11, MRPL49, KIF2A, RNF7, N4BP2L1, HLA-DRA, ZFAND2A, TGFB1, KDM2A, POM121C, MRPL44, GMFG, CD55, SKI, RPS19, RPS5, TCF7, TPM3, PRPS1, NUCLEOLIN, LGALS1, MEAF6, FCMR, ITGB2, PDCD4, RALGAPA1, ETF1, ARHGEF1, PMAIP1, PER1, LCK, PSMD1, RGCC, LMAN2, TUBA1C, ROCK1, CNN2, MX1, LRRFIP1, RBMX, UTRN, H1-3, PRR13, PLEKHA2, PCBP2, PSMD7, UBXN1, ICE1, MRPL2, LSM14A, SEC61G, BTG2, ANXA2, SERTAD1, ANKRD36C, SLA2, PSAP, TACC1, CCDC28A, LSM8, YWHAQ, H1-4, ALG13, RBBP6, FMNL1, VDAC2, CD69, ATF7IP, H2AC11, AHNAK, GPSM3, POLR2J3, ITGA5, SNRPD1, SAP18, ARID5A, SMARCA5, RAB27A, AAK1, GNG2, HSPD1, RPL4, NPM1, SNRPN, RABAC1, SPCS3, ACTG1, RB1CC1, TRABD, CST7, JUNB, PBX4, UQCRFS1, NFATC2, GZMA, LBH, PGK1, LTAP1, ZC3HAV1, MRPL9, EIF3H, TLN1, RPL37A, ASH1L, H2AZ2, RABGAP1L, C1QBP, HNRNPD, OASL, ARRB2, WDR1, ADSS2, SRRM2, PFDN2, RORA, TMEM126A, MYH9, CYCS, HMGB1, ATP1A1, RBM38, GPR183, KIAA1143, SLIRP, CPSF6, SIGIRR, CNOT6L, SETD2, VPS29, SLFN5, ITGAL, SAT1, NDUFC1, MYL6, UBR4, PTPRA, UBAC2, MAP3K8, RPL41, SYNCRIP, BIRC3, DPP8, NKG7, PTP4A1, TXNL1, TNFAIP3, GNA13, RNF138, IGBP1, CSRNP1, EID1, CCNG1, HNRNPK, SSU72, GPRIN3, MED6, ARL6IP5, CAPZA1, PPP1R16B, TNFRSF1B, MRPL57, HAUS2, RPA2, CA5B, PPP1CC, RPL30, EIF4A2, PHF1, ATG2A, SSBP4, TIMM9, GRSF1, KMT2C, BCAS2, TGFBR3, RPL11, RCC1, XPC, DHX36, NOSIP, MYADM, PIK3R1, PTPRC, ISG15, CLTC, VPS28, SNRPB2, CDC42SE1, CNOT8, YPEL5, ARL6IP1, IER5, NDUFB9, HNRNPAB, B4GALT1, NOL7, PPP1R15A, TXNIP, CTSW, C12orf57, PTPRCAP, EPC1, PNRC2, NUCB2, BUD31, RPS28, SH3BP5, EP300, STK4, CD27, HUS1, ZFP36, H2AC25, AKNA, RPS21, AIMP1, PRPF8, PRP4K, LSM6, HSP90AA1, HMGN1, H2AC6, RAC1, PCIF1, SH2D1A, MAPK1IP1L, PTBP1, SLA, IWS1, RSRC2, PEX39, COX19, DUSP2, H4C3, RNF126, AUP1, LETMD1, GYPC, PFDN4, FGFBP2, MAP2K3, CYBA, SOCS3, SELPLG, BCL3, HSPA8, NAMPT, JAK1, AKAP13, RPN2, SH2D2A, SPAG9, TMED9, LDHB, BIRC6, ETS1, THRAP3, ANKRD12, WHAMM, MTPN, FKBP5, EIF1B, ICAM3, DNAJC19, KLF2, ABI3, CCT5, ST3GAL5, GADD45GIP1, H3-3A, RPS26, CHURC1, PPP1R10, RIC3, EIF2S3, SUMO1, MACF1, CCL4, CCDC57, FOSB, SMCHD1, TMA7, ISCA1, PRKX, PRDX2, APOBEC3G, UBB, PLEK, CRBN, RNF149, SEC62, EMB, RGS10, COTL1, DERL2, PRKCH, KLRD1, RPL27A, ARRDC3, ENC1, HNRNPL, SPN, OSBPL8, CD99, DUSP1, RPS29, NDUFA6, S100A10, ZFP36L1, RIOK3, GTF2A2, CITED2, LAMTOR5, TUBA4A, C1D, CD3G, TMBIM1, TUBB4B, KDM5A, LAMTOR4, TRAF3IP3, CCL5, MRPS24, MCL1, CHCHD3, ALOX5AP, PHF11, NDUFB1, HLA-DQB1, NDUFAF4, TXNL4A, GON4L, SON, EIF1, ZNF292, SYTL2, COMMD6, PGAM1, PERP, TAF9, COX7C, MT-CO2, RPL37, LDHA, ST13, MGAT4A, UBE3A, P2RY8, IER2, OSER1, PSIP1, HNRNPDL, TUFM, GLG1, RHOH, CUTA, DYNLT1, C1orf21, IDI1, IDS, ZAP70, CHST11, PCM1, ARL14EP, ELP5, LEPROTL1, FOS, TM9SF2, S1PR4, IFITM1, TBC1D10C, ITM2B, CD2, CLEC2B, REL, GZMH, SLC38A2, SMC5, HSP90AB1, PLEC, GNB2, VAMP2, RNF19A, STK10, MOAP1, FOXO1, ILF3, KMT2A, DDX39A, ANXA2R, DGKA, RAP1B, DRAP1, SNU13, SRP14, MRFAP1, JUN, TSPAN14, ITSN2, RAC2, IQGAP2, CD58, SRSF10, MED30, CALM1, RGS1, BTG3, RNF114, CHLSN, CCNI, ABCF1, UQCRB, SRSF5, CNBP, CD3E, PPP2CA, KHDRBS1, PRF1, JUND, SERP1, PNRC1, CD28
Column: 41514_2024_185_MOESM4_ESM.xlsx-CD8_Tcm-name

Genes (1054): TNRC6B, COPS5, SCAF11, CAPZA2, UBE2F, JUNB, ST3GAL1, CD320, TOX, CLIC1, NUMA1, NHERF1, ZFAND3, POLR2J3, UTRN, ZFAND2A, RNF168, TMUB1, PML, EPB41, CITED2, PTPRA, CANX, ARFGEF1, GALM, STX8, S100A4, GMFG, BAG1, TRIAP1, NDUFA6, ZFP36, SBDS, FNBP1, ANP32B, TTC38, NAA38, PGK1, SF3B1, CD48, CCDC12, UQCRB, COX16, PYURF, MT-ND4L, MIA3, KRTCAP2, LAMTOR3, GPSM3, UIMC1, SUMO1, OSBPL8, NDUFB10, SH3BGRL, SKI, DNAJB6, DEK, RB1CC1, PIK3R1, FNBP4, UBE2I, NDUFS8, PET100, CD7, FOXO1, SNRPG, SREK1IP1, PGLS, TBCA, SNRPE, NDUFAF3, PHF1, GATA3, CDC42SE2, PSMC3, RPL22, ATP6V0E1, ANXA1, ARIH2, BTF3, LLPH, CNPY3, SRSF7, ITM2B, UBE2D3, BCAS2, S1PR1, YWHAQ, NARF, RALGAPA1, FOSB, PPP1R10, RPS27L, CEBPB, CDK12, PNISR, BUD31, SMAP2, SNF8, SLC16A3, CHD1, DDIT3, MT-CO1, ACP1, LENG1, WIPF1, RAC2, STX10, FAM13B, RIF1, RARA, MMADHC, TBPL1, LAIR2, ALDOA, CCDC124, SIVA1, SSNA1, CCND2, ARF1, TMEM243, MRPL33, SKIL, H2AC20, PYHIN1, CIB1, ANXA2R, PCBP2, HSPA8, ABI3, RBBP6, SS18L2, UBL5, DSTN, TAF9, PPP6C, ZC3H12A, NR1D2, BHLHE40, SDHD, DDX6, AOAH, AIP, STK10, RHOH, ARL14EP, DUSP11, ATG2A, KMT2E, SLC38A1, FUS, CNOT6L, MAP3K8, WSB1, PFDN1, RBM3, GCHFR, UBE2L3, AUP1, CCNL1, UBC, RBM22, RPS19BP1, DIAPH1, OTUB1, RASA3, BRIX1, SRGN, SYTL1, BAX, RAB8B, CAMK4, TMEM248, STIM2, HNRNPL, NLRP1, EIF3M, ATXN2L, KIF2A, PEX39, RFTN1, IQGAP1, PRPF6, COX7A2, RAB7A, TNFRSF1B, SLC44A2, RPL36AL, MBNL1, SYNE2, HLA-DPB1, PSMA6, RBM25, ABT1, MAGOH, CHD2, PCBP1, TCIRG1, GNLY, PNRC1, SYTL2, SEC62, ELL2, RAP2B, ATF7IP2, ZMAT2, NMRK1, SMNDC1, RNF114, MSN, ASH1L, GPS2, MTFP1, TGFB1, ISG20, RWDD1, SNX2, COX7C, NOC2L, SNRPB2, CBLB, MRPL43, RNF181, CNOT1, JMJD6, H4C3, TOB1, UHMK1, ZNF217, LY6E, NDUFA5, SLC25A5, CHCHD3, KAT6B, SNRNP200, RNF166, SLU7, CIRSR, SRSF5, TLK1, PAPOLA, TLE3, RPL37A, LPIN2, TSPYL2, APEX1, TAGAP, CHD8, NDUFB9, CLDND1, XRCC5, RPL37, AHNAK, COTL1, PTPN22, LRRFIP1, DDX3X, CTR9, RPL38, PRR13, FKBP5, WNK1, CDK2AP2, SNRPD1, NKTR, RAD23A, SPOCK2, SDCBP, TMEM123, POLR2A, ATP6V1G1, USP11, STAG2, SYNRG, ENOPH1, PHF20, LAMP1, NFKBIA, CCNH, BIN1, CASP4, IRF2BP2, BST2, CCNI, H1-4, PDE7A, ARRB2, COG3, ISCA1, GCC2, RPS18, STUB1, PXN, RELB, VDAC2, USP14, COX7B, PTPMT1, IL7R, FTH1, MEAF6, NDUFC1, MAN2A1, NDUFB6, CD8B, GPI, MRPL34, RNF7, EFCAB14, EZR, SKAP1, TIMM23, LSM3, TUBB, MRPL47, MYL12B, CORO1B, RASSF1, ANKRD36C, INO80E, SLFN5, COMMD7, EVL, G3BP1, HLA-DQA1, TPM3, STK4, EIF3D, RNF113A, PITHD1, IQGAP2, ARF5, ZNF428, BAZ2A, H2AC6, STAT3, ARPC3, POLR2M, ZNF331, TUBB4B, ANKLE2, RPL3, ADSS2, SRP9, ATP8A1, XPO1, HOPX, PRRC2C, ZEB2, TMC6, DUSP1, SF3B6, FMNL1, CYTIP, KIF13B, KDM5A, POLR1D, SUB1, MOB4, PSMB1, CDK17, CDKN1B, EAPP, DUSP4, SDHB, SYF2, RPAIN, PTPRE, PSMA3, DDX17, PIN1, MRPS24, JUN, MRPL18, ZFP36L2, PRPF18, HNRNPDL, PPP1CC, ITM2A, CNBP, SRRM2, TSSC4, NIPBL, TFAM, FAM32A, IMP3, VDAC3, TSTD1, SEC61G, SELPLG, KIAA1143, SDR39U1, CHCHD2, NDFIP1, RELA, GPR132, SRPRA, PPP1R15A, C15orf61, HNRNPA0, KMT2C, PRKCH, VAMP8, ZAP70, LCP1, MRPS30, PSMC5, ZNF292, MT-ND5, IFRD1, DYNLRB1, GSPT1, MAPK1IP1L, RABGGTB, GLG1, EIF1, MIF4GD, TRAF3IP3, GOLGA4, SNRNP70, PSMB10, ITGAL, CREM, RAC1, TRAPPC5, GABARAP, CMPK1, NUP214, ARL6IP1, MPC2, SH3BGRL3, TPI1, SUMO3, SPN, CLIC3, ARHGEF1, OASL, HMGB1, XBP1, MT-ND4, SRP14, HSPD1, SNX3, N4BP2L1, POMP, TNIP1, TSC22D3, PCM1, HNRNPK, PARP8, GTF2B, CD3E, PSIP1, LAT, SAP18, PSMD6, TVP23B, HLA-DRB1, GABARAPL1, SPTAN1, SERINC3, SUPT16H, ENC1, JTB, GNB2, PSMG2, MYH9, PRMT2, DYNC1H1, SEC11A, DNAJB1, CKLF, ATF7IP, MGAT4A, GSTK1, PPIA, MOB1A, RNF213, HNRNPUL1, ILF3, APRT, KRT10, ACIN1, SMARCA2, TNFAIP3, PDZD8, TMEM165, CRELD2, VAMP5, RIN3, DENND1C, SLC7A5, SASH3, SLA, G3BP2, ST3GAL5, PLEKHA2, PSMC1, MRPL9, FKBP11, PSMB8, LDHB, YPEL5, CD55, PSME2, RRBP1, MAT2A, UBE2B, EIF5A, SRPK2, RPS21, S100A10, RSL24D1, TUBA1C, WHAMM, IL32, SECISBP2L, COX5B, SRSF10, FOS, CCDC107, PIGC, FRG1, LENG8, CFLAR, BTN3A2, DYNLT1, TLN1, IL2RB, SCAND1, LCP2, CD52, PFN1, COX6A1, PLK3, EPC1, MZT1, TMEM87A, NSD1, ZC3HAV1, MED30, XRN1, DRAP1, SLC1A4, TMX4, NLRC5, BCL10, PPP1R16B, HSH2D, CLTC, NFKB2, LYAR, NDUFAB1, PPP1R18, MT-ATP8, EIF2S2, NDUFA12, CD247, ZYX, CDC42SE1, RHEB, SFPQ, VPS29, RALY, EIF3A, MCL1, HLA-A, PPIG, SRP19, TXN, POLR2C, COPS2, TAOK1, EMC6, KLRD1, ITSN2, PBX4, GNAI2, SLIRP, CCDC59, FKBP1A, MDH2, RANBP2, MRPS35, SUN2, AKNA, CDC25B, TLE4, TMEM109, SUMO2, PRKX, U2AF1, TSR2, PSMC2, PSTPIP1, COL6A2, CHD4, H1-3, ADRM1, FAM177A1, CYRIB, TRPC4AP, RAN, RANGAP1, MT-ND1, REL, RNF125, PLEC, SNRPF, IFNG, EMB, JAK1, RHOA, EIF1B, ZDHHC7, RPL27A, SEC61B, SNRPA, TPST2, FLNA, VCP, RGCC, RHOC, ORMDL3, PMAIP1, ROCK1, UBE3A, RPS29, EIF4A2, FCGR3A, HMGA1, BLVRB, SERPINB9, ZNFX1, SPSB3, ANKRD11, CD69, BBC3, CLN3, RNF145, EMP3, BIRC6, BTBD9, EIF1AX, HSF1, ARRDC2, CDC37, UBXN1, SORL1, RSU1, BCL3, RBCK1, SETD2, LPCAT1, HSD17B11, SNRPA1, HLA-DPA1, SLC2A3, LMNA, TACC1, CUTA, CBLL1, EIF3I, RABIF, CSK, KLF2, RASGRP2, IL21R, MRPL54, CNOT8, TUBA4A, ANKRD12, NUB1, TUBA1B, SF3A2, PIM1, SDF2L1, BAZ1A, TUFM, DUSP10, CAPZA1, TXNIP, RPN1, ARL5A, UFC1, VPS28, ORAI1, PIM3, TMED10, YBX3, ACTB, SSU72, SERBP1, CWC15, PSMA2, INPP5D, COMMD6, LSM8, CD99, C1orf174, TKT, SSBP4, PAK2, SCNM1, RNF115, ATG4D, TXNL4A, FYN, TIPRL, COX6C, GPATCH8, CCT6A, NR3C1, CMC1, RPL39, DHRS7, NR4A2, MED6, MRPL44, SRP72, MED10, RPS19, ABLIM1, EIF4G2, SLC25A6, BIN2, CXCR4, CHLSN, APMAP, SUPT4H1, RSBN1L, S100A11, HMGB2, MACF1, CELF2, C12orf75, ORMDL1, LSM7, RNF126, ADRB2, MT-ND3, RSRC2, MT-CO3, RBMX, RP9, ZC3H18, VAPA, ARHGDIB, PRPF8, SAT2, NOL7, MYL12A, EMD, NIP7, ADGRE5, PPP2CA, SERINC1, TBCB, IL10RA, CASP1, BORCS7, PTBP1, MRPL55, EML4, COMMD9, IRF1, SRSF11, PAIP2, ATP6V0B, ACAP1, PTPRC, NDRG1, EIF4A1, TRMT112, COPE, SOD1, IQSEC1, H2AX, TNKS2, HNRNPU, RSRP1, DCTN3, TPR, EIF4H, KIF21A, PPP1CA, H1-2, MATK, RPS28, NDUFB4, RORA, BTG3, TSC22D4, MAD2L2, RASA2, GOLGA7, HCST, UQCRC1, PFDN4, SMCHD1, LIMD2, CAPZB, SIGIRR, SMARCA5, ATP6V1F, UBE2N, NUP98, CHST11, PTGES3, SARAF, CCNDBP1, GTF3A, SYAP1, COX4I1, JAGN1, PSMA1, TIPARP, GID8, FOSL2, ITCH, LMF2, SARNP, PKM, CLEC2B, AKAP13, CAMLG, IFITM2, SCP2, SPG21, C1D, IFT25, TAGLN2, NT5C3A, RPF1, MLF2, RNASET2, LDHA, SLA2, HLA-DRA, H2AZ1, MXD4, S1PR5, SMG1, TUBA1A, DDIT4, SMC5, NCKAP1L, TOMM22, HERC1, MZT2A, H3-3B, ST13, TMEM11, NFE2L2, DYNLL1, ITGB1, SYTL3, SERF2, PDCD4, RSAD1, NDUFB1, APBB1IP, LAMTOR4, ZNHIT3, METTL23, LBH, KLRG1, JAK3, SSB, S1PR4, RPL41, RPL22L1, TMA7, OSER1, GRAP2, BCL7B, CD74, UQCRQ, GZMA, ZNF207, CDK11B, FYRD1, CFL1, CAPN2, COX6B1, MADD, RAB29, KXD1, GAPDH, DNAJC19, NDUFA1, GOLGB1, CEP350, DPM3, HSPH1, PSMD7, HDAC1, PCGF5, UBE2V1, GADD45GIP1, THRAP3, NAA10, HMGN1, SERTAD1, LAG3, POLR1F, PABPN1, UBE2D2, KLF6, MBP, MAF1, HLA-DRB5, PSMB6, ODC1, LCK, PARP1, UBTF, IDS, ITGAE, NDUFA13, CLPP, CCDC69, SNW1, RNF149, RPL9, KLRB1, RNF216, ITGA5, AIMP1, TMED2, CCSER2, IDH2, FDFT1, MTCH1, SHISA5, NDUFAF4, ARRDC3, DYNC1LI2, FKBP8, AKAP9, RAB9A, NGDN, SIT1, ZZEF1, B4GALT1, DUSP12, SH2D2A, NXT1, EIF4G1, CSRNP1, AP2M1, MZT2B, CSNK2B, EIF3F, THOC7, COXFA4, UBL3, KAT6A, BRMS1, RHOB, ACTR2, TGFBR3, LONP2, POLR2I, NUCLEOLIN, EOMES, DDB1, RAB11B, CD3D, ZBP1, SAMSN1, GTF2A2, MT-CO2, KLHDC2, NIN, ARPC5L, MDH1, MRPL10, TSPYL1, RPL36A, PAFAH1B1, NBEAL2, TERF2IP, PDE4B, SON, H2AC11, TOMM5, SNRK, RCC1, MRPL22, PLEKHF1, LSP1, ZC3H15, BIRC2, PPDPF, TBC1D10C, KRAS, TXNL1, PMPCB, PRKDC, SPON2, RIOK3, STAT4, PHF5A, TM9SF2, STAT5B, MTPN, IFI27L2, RNASEK, RNPS1, HMGN3, RNF19A, RGS10, RAP1B, DAZAP2, PCIF1, SYNCRIP, RHOG, CIRBP, DHX36, PTMS, POM121C, NR1H2, ABCF1, SNRNP27, DERL2, ARL6IP4, ICE1, DDX39A, COPA, ENO1, IFITM1, PSME1, FERMT3, FOXN3, ETS1, MT-CYB, SYNE1, SCAMP2, CRBN, RPS27, PLP2, LGALS1, UQCRFS1, DDX24, PDE4D, XPC, PLAC8, GSTP1, UBXN4, GYG1, DBI, FBXW5, UPF3A
Column: 41514_2024_185_MOESM4_ESM.xlsx-CD8_Tem-name

Paper: PMC11606963 (part 2 of 27)
